Paper: PMC13367321
Source: Rummagene, which extracts columns of genes from supplementary tables. Genes are given as human symbols even where the study used another organism, and not in the table's order.

Column: CNS-32-e71021-s020.xlsx-Table_S6-Unnamed_2
Genes (20): ABCC4, AK1, AQP1, BBOX1, CDC20B, CPVL, ERBIN, FABP5, FLNB, GMPR, ICAM1, IGSF1, NEK6, PBXIP1, PLCD1, PLSCR4, SCIN, SLC14A1, TPPP3, VGF
